Source: Rummagene, which extracts columns of genes from supplementary tables. Genes are given as human symbols even where the study used another organism, and not in the table's order.

Genes (6): TBX21, IL12RB1, TYK2, IFNGR1, STAT1, SPPL2A
Column: v1.xml-Table_1-Gene; v1.xml-Table_3-Gene

Paper: PMC10121882
